Source: Rummagene, which extracts columns of genes from supplementary tables. Genes are given as human symbols even where the study used another organism, and not in the table's order.

Genes (56): AURKB, BIRC5, BUB1, BUB1B, BUB3, CDCA8, CENPA, CENPC, CENPE, CENPF, CENPH, CENPI, CENPK, CENPL, CENPM, CENPN, CENPO, CENPP, CENPQ, CENPT, CENPU, CENPW, DSN1, HASPIN, HJURP, INCENP, ITGB3BP, KIF2C, KNL1, KNSTRN, KNTC1, MAD1L1, MAD2L1, MAD2L1BP, MIS12, MIS18A, MIS18BP1, NDC80, NSL1, NUF2, OIP5, PLK1, PMF1, SGO1, SGO2, SKA1, SKA2, SKA3, SPAG5, SPC24, SPC25, SPDL1, TTK, ZW10, ZWILCH, ZWINT
Column: supp_E14-03-0837_mc-E14-03-0837-s01.xlsx-Core_Kinetochore-NCBI_Symbol
Caption: Supplemental Materials

Genes (37): ACTR10, ACTR1A, ACTR1B, AHCTF1, BOD1, CENPB, CLASP1, CLASP2, CLIP1, DCTN1, DCTN2, DCTN3, DCTN4, DCTN5, DCTN6, DYNC1H1, DYNC1I1, DYNC1I2, DYNC1LI1, DYNC1LI2, DYNLL1, DYNLL2, DYNLRB1, DYNLRB2, DYNLT1, DYNLT3, NDE1, NDEL1, NUP107, NUP133, NUP160, NUP37, NUP43, NUP85, NUP98, SEC13, SEH1L
Column: supp_E14-03-0837_mc-E14-03-0837-s01.xlsx-Multi-Functional_Kinetochore-NCBI_Symbol
Caption: Supplemental Materials

Genes (43): AURKA, CCNA1, CCNA2, CCNB1, CCNB2, CDC20, CDC34, CDC45, CDC6, CDC7, CDK1, CDT1, CPAP, DBF4, ECT2, ESPL1, FZR1, GINS1, GINS2, GINS3, GINS4, MASTL, MCM2, MCM3, MCM4, MCM5, MCM6, MCM7, NCAPD2, NCAPD3, NEK2, ORC1, ORC2, ORC3, ORC4, ORC5, ORC6, PCNA, PLK4, PTTG1, SASS6, SMC2, SMC3
Column: supp_E14-03-0837_mc-E14-03-0837-s01.xlsx-Cell_Cycle_-_DNA_Replication-NCBI_Symbol
Caption: Supplemental Materials

Genes (7): ACTB, GAPDH, H3-3A, H3C1, HSP90AA1, PSMB1, RPL38
Column: supp_E14-03-0837_mc-E14-03-0837-s01.xlsx-House_Keeping-NCBI_Symbol
Caption: Supplemental Materials

Genes (17): AKT2, ALK, BCL2, EGFR, ERBB2, ERBB3, FOXA1, FOXC2, FOXM1, FOXO1, FOXO3, FOXP3, KRAS, MITF, NKX2-1, REL, SOX2
Column: supp_E14-03-0837_mc-E14-03-0837-s01.xlsx-Cancer_Upregulated-Human_Protein
Caption: Supplemental Materials

Genes (31): AKT2, ALK, BCL2, CCNE1, E2F1, E2F4, E2F6, EGFR, ERBB2, ERBB3, FOXA1, FOXC2, FOXM1, FOXO1, FOXO3, FOXP3, GABPA, JUN, KRAS, LMO1, MDM2, MDM4, MITF, MYC, MYCL, MYCN, NKX2-1, PIK3CA, REL, SOX2, TERT
Column: supp_E14-03-0837_mc-E14-03-0837-s01.xlsx-Cancer_Upregulated-NCBI_Symbol
Caption: Supplemental Materials

Paper: PMC4072572
